Source: Rummagene, which extracts columns of genes from supplementary tables. Genes are given as human symbols even where the study used another organism, and not in the table's order.

Genes (15): ACTA2, COL1A1, COL1A2, CXCL1, CXCL12, CXCL2, CXCL8, IL6, MMP1, MMP2, MMP9, PTGS2, SPP1, TGFB1, TIMP1
Column: v1.xml-Table_1-gene

Genes (5): CXCL1, CXCL2, CXCL8, IL6, PTGS2
Column: v1.xml-Table_2-fold_elevation_ddCT

Genes (5): ACTA2, CXCL12, MMP1, SPP1, TGFB1
Column: v1.xml-Table_2-Unnamed_3

Paper: PMC7485377
